Paper: PMC11612429
Gene lists read by software from the paper's tables and supplementary files (Rummagene). Names were converted to human gene symbols, whatever the organism studied; row order is not kept.

Column: 44320_2024_72_MOESM3_ESM.xlsx-Table_EV2-Unnamed_1
Genes (37): TTC38, KCNJ16, GRAMD1A, HEY2, C3, BEND5, BRPF1, EML3, BASP1, FZD4, TSPAN13, SLC34A2, NABP1, MT1F, ENTPD1, MPRIP, TMEM38B, BNIP3, C2orf69, SERINC2, DERA, PRKCH, DLD, BLZF1, CUBN, DPYSL2, BTG3, SRM, SASH1, GNG2, SLC37A4, TEAD2, MTFR1, LHFPL6, ANXA5, GNG10, NUAK1

Column: 44320_2024_72_MOESM12_ESM.xlsx-Dataset_EV1-Unnamed_8
Genes (21): HOXA9, ZIK1, CTSF, CENPV, ZNF415, ZNF583, ZNF418, SPON1, PDE7B, ZNF135, ZNF471, PON3, TSPYL5, PLPP1, HYAL2, ZNF671, ZSCAN18, ZNF544, ZNF470, ZNF667, MAG

Column: 44320_2024_72_MOESM15_ESM.xlsx-Dataset_EV4-Unnamed_8
Genes (41): KRT19, TMEM45A, BCAR3, PTPRCAP, PHGDH, GBA3, SLC34A2, SLC7A9, SLC47A1, TBC1D2, IL1R2, SMCO4, ADGRF5, BATF, NCKAP1L, LAT, SLC22A12, SERP2, ZNF583, MXRA8, PLEKHG3, ZNF418, PABPC4L, WT1, TNFSF12, HCST, AQP1, SLC22A2, FYB1, ZBTB7C, LAMB3, SERPINF1, GBGT1, SLC22A11, TRIM15, RUNX1, QSOX1, HP, GPR132, ZIK1, IL20RB

Column: 44320_2024_72_MOESM17_ESM.xlsx-Dataset_EV6-Unnamed_8
Genes (15): RIPOR3, PTPRCAP, CGNL1, SCRN1, CTSF, IRF1, ARHGAP30, EPSTI1, GSTP1, SLC49A3, LGALS12, TMEM91, CTSE, RBM24, CD52
